Paper: PMC9758795
Source: Rummagene, which extracts columns of genes from supplementary tables. Genes are given as human symbols even where the study used another organism, and not in the table's order.

Column: 12920_2022_1418_MOESM1_ESM.xlsx-Ferroptosis-related_genes-Table_S1_The_list_of_259_ferroptosis-related_genes
Caption: and the related clinical parameters were acquired from the UCSC Xena genome browser (https://xena.ucsc.edu) [2**1**]  Additional file 1. Table S1. The list of 259 ferroptosis-related genes
Genes (104): DUOX2, HRAS, ATG16L1, EPAS1, CARS1, IFNG, PIK3CA, KRAS, GOT1, MAP1LC3A, NOX5, CDKN2A, BACH1, EGLN2, TNFAIP3, VDAC2, DUOX1, ACSF2, ALOX12, IREB2, CDO1, YY1AP1, DNAJB6, PRKAA1, TFR2, RPL8, SNX4, MAPK8, ATG4D, CYBB, TLR4, ATG3, HMGB1, SAT1, SLC38A1, ZEB1, ATG7, HMOX1, WIPI2, PHKG2, EMC2, BID, NRAS, ATG13, TGFBR1, ULK2, PANX1, ATM, LONP1, TFRC, IDH1, DPP4, FBXW7, PGD, ANO6, NCOA4, ABCC1, HILPDA, TP53, MAPK3, NOX1, HIF1A, BECN1, WIPI1, MYB, ATF3, CHAC1, LPCAT3, FLT3, SOCS1, ALOX15B, MTDH, SLC1A5, CS, BAP1, G6PD, ACVR1B, SIRT1, LPIN1, ULK1, ATG5, TF, EGFR, PEBP1, ALOX5, GLS2, MIOX, SCP2, ALOX12B, NOX4, ACO1, GABARAPL1, KEAP1, ATP5MC3, GABARAPL2, MAPK9, ELAVL1, ALOX15, ALOXE3, MAPK1, PRKAA2, NOX3, ACSL4, MAPK14

Column: 12920_2022_1418_MOESM1_ESM.xlsx-Ferroptosis-related_genes-Unnamed_1
Caption: and the related clinical parameters were acquired from the UCSC Xena genome browser (https://xena.ucsc.edu) [2**1**]  Additional file 1. Table S1. The list of 259 ferroptosis-related genes
Genes (61): ATF4, HELLS, FH, ENPP2, VDAC2, BMAL1, FANCD2, TMBIM4, HSPB1, GCLC, CD44, CAV1, AKR1C1, SQSTM1, GCH1, AKR1C2, SLC40A1, ISCU, SCD, NFE2L2, MT1G, HSPA5, SESN2, AIFM2, FTH1, PRDX6, MTOR, OTUB1, MUC1, CHMP5, TP63, SRC, LAMP2, PLIN2, FTMT, BRD4, CHMP6, JUN, NFS1, ACSL3, FADS2, STAT3, TP53, PROM2, NQO1, HMOX1, HSF1, ZFP36, AKR1C3, SLC3A2, CA9, PML, CISD1, CBS, NF2, CISD2, RB1, SLC7A11, HIF1A, CDKN1A, GPX4

Column: 12920_2022_1418_MOESM1_ESM.xlsx-Ferroptosis-related_genes-Unnamed_2
Caption: and the related clinical parameters were acquired from the UCSC Xena genome browser (https://xena.ucsc.edu) [2**1**]  Additional file 1. Table S1. The list of 259 ferroptosis-related genes
Genes (104): NCF2, GABPB1, HAVCR1, SLC2A8, GDF15, CAPG, ALB, TSC22D3, ALOX12, GPX2, SESN2, DRD5, SLC2A12, TXNRD1, VEGFA, TF, KLHL24, SP1, SRXN1, FTL, ATP5MC3, HERPUD1, PCK2, ARRDC3, RPL8, HMOX1, TXNIP, SLC2A14, UBC, SLC7A11, ASNS, SELENOS, ZFP69B, SLC2A6, PRDX1, LURAP1L, IL33, RELA, SLC7A5, SLC3A2, NOS2, AGPAT3, ZNF419, TFAP2C, ATF3, STMN1, ELAVL1, ALOX15, DDIT4, JDP2, HSPB1, MAPK14, VLDLR, EIF2AK4, TRIB3, ALOX5, HSD17B11, PLIN4, GPT2, STEAP3, TFRC, DRD4, IREB2, SLC2A1, HBA1, XBP1, TUBE1, BNIP3, NNMT, CEBPG, MAP3K5, MT3, SLC40A1, RGS4, FTH1, HNF4A, IL6, CBS, CXCL2, SLC1A4, SETD1B, PSAT1, PTGS2, HAMP, RIPK1, MAFG, NGB, ATF4, EIF2S1, SLC2A3, CHAC1, ACSF2, DUSP1, GPX4, YWHAE, AURKA, RRM2, NFE2L2, ATP6V1G2, ANGPTL7, HIC1, DDIT3, HMGB1, OXSR1

Column: 12920_2022_1418_MOESM2_ESM.xlsx-Sheet1-Table_S2_The_list_of_65_lncRNA-gene_pairs
Caption: ferroptosis-related differentially expressed genes and DE-lncRNAs in ccRCC, the Pearson correlation coefficient was calculated. |R**2**  Additional file 2. Table S2. The list of 65 lncRNA-gene pairs
Genes (11): MTOR, NCF2, CA9, CYBB, IFNG, RRM2, PROM2, HIF1A, ENPP2, PEBP1, ACSL4
